Paper: PMC4482061
Source: Rummagene, which extracts columns of genes from supplementary tables. Genes are given as human symbols even where the study used another organism, and not in the table's order.

Column: supp_gkv176_nar-02623-x-2014-File004.xlsx-10A_ADR_H3-T45-Nearest_Ensembl
Caption: SUPPLEMENTARY DATA
Genes (404): KLF5 ITGB1BP1 RND3 ATG16L1 EGFR HSD17B12 PODXL GTPBP2 RPE65 TNFAIP2 MYO1B SEPTIN9 IGFL2 EPHX1 CASP10 SESN1 MATN4 DUSP10 WEE1 DNASE1L3 TTC39C MRC2 TMEM43 RAB32 SGMS2 EREG LOC124900467 PSMG1 TGFBR2 STK24 PLCG1 THSD1 AEN TGIF2LX XDH PPP1R15A FLNA KLHL21 ARHGAP15 NUDT15 TNFSF14 TXN TNFSF9 LGALS3 GPX3 ELF2 CORO2A PHLDA3 PRDX6 YWHAZ SAT1 S100A4 GPX4 DHRS3 GABBR1 LBR SDCBP BCL2L10 IFT38 FLOT1 ZFX RASA2 THRA CDC42EP3 INKA2 RHEB NACAD NEDD4 CRIM1 TUBB6 SCD5 APH1B S100A2 BIRC3 STYK1 LIF NT5C NCKIPSD NINJ1 ANKRD28 MDM4 DUSP5 SNAI2 AREG DERA DSC3 SLC45A3 PRKCA SARDH RBM34 ACTB MAP1LC3B ERMP1 PLEKHG6 MSH4 RGL2 SAMD5 XPC EZH2 GM2A C17orf107 YBX3 KRABD2 ATF3 ARPC5L NFS1 KRT7 TNS4 HK3 MRNIP MDM2 TAGLN2 MAP3K12 PTGES CAV1 PERP COX20 C3 DIP2B RASA3 TOP1 ATP2B4 PLD6 S100A10 CYP1B1 IL13 SYNPO CSF1 HSPB1 HNRNPH1 KIAA1217 CD46 KCNQ4 HIVEP2 IL22RA2 SLC27A3 PLA2G4B TP53INP1 PDE2A PIK3R1 CCDC200 SULF2 SGCD PKN2 CPM ZC3H7B CIMAP1D PLD4 SLC66A3 AFAP1L1 MFSD6 NNMT DDX19B ASB1 BBC3 TWIST2 TRAF4 GPR25 CCNB2 ZFP36L1 CXCL1 CHRNE SLC44A1 SMIM24 TULP1 PDE4D RCC2 MMACHC BDKRB1 FEZ2 PIK3IP1 IL7 KLF6 HDAC7 PPIB CAPN12 MED15 BNIP3L TKT CSF3 DNAJB6 PPP1R12B P2RY14 PTP4A1 ANAPC7 ANXA1 PLOD2 CHRNA9 ZC3H12C TOR1AIP2 COQ8A KCNMA1 SNX19 GPATCH2 SQSTM1 ST14 SBF1 CDC42BPG CYLD TNFRSF10C STK17A GDF9 CXXC5 ADRB2 DHRS12 USP34 POLR2B SP3 RFX3 ANXA2 PDLIM5 STOM TAF9B SCGB3A1 CAMK1G GNAI1 PSMB10 ZC3HAV1L SNAPC1 TNIP1 MOV10 CTSB SLC8A3 SELPLG BTBD19 PLD1 TFCP2L1 LGALSL E2F7 C1orf74 ZNF337 POLR2L KBTBD11 CLK1 IGFL3 C22orf23 UBC TRIB1 ZMAT3 SRA1 SLC12A2 TNFRSF10D CFLAR NFKBIZ FDFT1 HNRNPA2B1 MAPK11 RUNX1 BTG2 EIPR1 JUN DNAJA1 PTCHD4 MANBA SLC50A1 EID3 RRAS2 FGF23 MIER1 NCAPG2 ITM2B FHL2 DTL WDR45B FAM135B PAIP2 ST3GAL6 KRT17 TP53BP2 CSTA DIPK2B GARIN4 SLC19A2 SLFNL1 C5orf47 PTTG1IP FBN2 ITM2C PTPRU EDA2R FUS MTNR1A AVPI1 TTPAL LRRTM2 AKR1B1 SIAH1 KYNU NCOR1 IRF1 ERRFI1 SEMA4A ZFAND5 NUDT6 IGFBP4 EFNB1 DIDO1 PNRC1 AGGF1 ID3 NUAK2 KLF10 MEMO1 FRMD6 SLC35B2 BCKDHB TMEM54 POLG2 SLC12A8 CD9 RPL31 TGFBI CD34 ZSWIM7 CDKN1A NUCKS1 NOCT HRNR DYRK3 MAPK8IP3 ICAM4 TAX1BP3 COX4I2 GADD45A USP50 SMYD2 DST PLK2 IRF6 MRPS24 PLAU TFAP2E FGF18 SMAD3 SLC38A2 RHOBTB2 ACAT2 TGIF2LY MAPK6 ASCC3 DENND2A GRK2 F3 FZD9 BRD2 LIPG C3orf38 CAPN2 PLXNA2 MTFR2 CSNK1A1 GSN H1-0 ZNF773 ZNF692 ASPH C10orf105 NR3C1 CDC50A PSMD7 IL1B ACP4 SESN2 PANK4 LITAF MELTF CD44 TRIM32 CYB561A3 DSTN SUGCT CHKA FBXO32 SCLY DDX3X SMIM32 DLX4 AGO2 NQO1 ACBD6 AP1S3 RRM2B SDC4 EDEM1 CBLN1 S100A3 CTNNB1 TMEM230 COL4A5 YWHAE DHX9 GPR3 ETV5 NR1H3 BTBD10 ARHGAP5 IFNGR2 GALNT2 FBXW11 UBAP2 EFNA1 ABCA12 HNRNPAB BTG3

Column: supp_gkv176_nar-02623-x-2014-File004.xlsx-10A_ADR_H3-T45-Gene_Name
Caption: SUPPLEMENTARY DATA
Genes (446): PLD6 LGALSL ANKRD45 CSF3 ELF2 PRDX6 NFS1 C17orf107 NCOA4 FBN2 GADD45A MANBA EREG PLA2G4B MAPK8IP3 BTG3 DDX3X TFAP2E TFCP2L1 SELPLG RFX3 LIPG PNRC1 CKAP2L PLK2 NEDD4 FBXO32 BTBD10 SLC45A3 TNFSF9 CFLAR CDKN1A BDKRB1 TGFBR2 HSPB1 ASB1 PLCG1 IL13 IRF1 FBXW11 NR1H3 MARCKS SIAH1 NFKBIZ BBC3 DNAJA1 DDX19B SGMS2 TRAF4 MRPS24 AK3 NR3C1 ICAM4 ZNF337 ARHGAP5 MEMO1 LITAF ATF3 RND3 IRF6 DIDO1 PTP4A1 GPR3 NUDT15 HNRNPH1 TGIF2LY RGL2 ST14 STK17A CRIM1 EDA2R CIMAP1D TOR3A CYB561A3 NINJ1 RCC2 AFAP1L1 CYLD TOP1 MMACHC GARIN4 PDE2A SEMA4A PSMD7 CDC50A TTC39C LRRTM2 MDM4 MRNIP HNRNPA2B1 NABP1 CCNL1 ITM2C SQSTM1 KCNQ4 RASA3 ACTB ZC3H12C ZNF692 SARDH TGIF2LX BTG1 BCKDHB FHL2 CCDC200 SDC4 DHX9 SGCD S100A2 MTNR1A GDF9 INHBA CAV1 KRT7 GABBR1 CTSB PABPN1 GPX4 ACAT2 SBF1 PLAU ERMP1 ARPC5L NT5C RAB32 MATN4 CAMK1G DUSP16 HDAC7 SCLY GNAI1 TTPAL COX20 SMAD3 PSMB10 RBM34 PPIB DHRS12 EIF3H TGFBI SESN1 NOCT AKR1B1 NUDT6 IL1A EGFR KCNMA1 FZD9 SDCBP RPL31 CSF1 C11orf91 GSN PTTG1IP AGO2 CSNK1A1 SLC66A3 BIRC3 DSC3 FRMD6 FUS SNAI2 ITM2B ETV5 ABCA12 TWIST2 F3 ZFP36L1 GPX3 FLNA SLC44A1 ELK3 RAB44 DUSP5 SLC12A2 DYRK3 ARHGAP15 BCL2L10 MDM2 PLD4 CTNNB1 NUCKS1 LEAP2 STK24 AGGF1 LURAP1L RHEB PERP RPE65 GALNT2 FLOT1 DENND2A CSTA CAPN2 CHRNA9 CBLN1 KLF6 SAMD5 LCOR GPR25 SP3 MTFR2 TAGLN2 APH1B AP1S3 DST AREG SNAPC1 PIK3IP1 YWHAE BNIP3L SLC35B2 LIF ERRFI1 DNAJB6 ST3GAL6 KLF10 EXT1 MED15 SEPTIN9 BTG2 PLEKHG6 INKA2 DERA MAPK6 E2F7 SNRPE ANXA8L1 SLC50A1 H1-0 NCAPG2 ACER2 NQO1 STOM TP53INP1 CD34 KLHL21 SNX19 UBC C3orf38 SLC27A3 ITGB1BP1 ASPH C6orf62 TUBB6 PPP1R12B NCOR1 POLR2B POLR2L TAF9B TP53BP2 COX4I2 HIVEP2 SMIM24 ASCC3 PTCHD4 CLK1 HK3 XDH CDC42EP3 DIP2B STYK1 C3 ANXA1 THSD1 PRKCA PTPRU P2RY14 GPATCH2 FEZ2 IGFBP4 AVPI1 MAPK11 ZSWIM7 EID3 ANAPC7 GM2A ZFAND5 IGFL3 FGF18 PDLIM5 PDE4D NCKIPSD ALG10B TULP1 YBX3 SCD5 CCNB2 WEE1 PLXNA2 PSMG1 ZFX SAT1 KLHL23 KYNU RUNX1 EIPR1 DSTN EZH2 C10orf105 CXXC5 PPP1R15A IL1B TMEM230 TKT COQ8A PTGES S100A3 SLC38A2 ID3 DUSP10 PIK3R1 YWHAZ ATG16L1 KBTBD11 TRIB1 TSLIG2 ACP4 CD82 PHLDA3 MSH4 SPANXN1 LBR TAX1BP3 EIF2S3 KLF5 FDFT1 USP34 DNASE1L3 ZNF773 POLG2 MIER1 CAPN12 ANXA8 ZC3H7B BTBD19 TNFAIP2 TNFRSF10D CASP10 EHD3 SLFNL1 EPHX1 HNRNPAB TNFSF14 HRNR ATP2B4 MFSD6 S100A4 XPC CYP1B1 SULF2 TXN EDEM1 B2M TNFAIP8 KRT17 SMYD2 NNMT USP50 NACAD MMP12 SOD2 SLC12A8 SUGCT CHRNE SRA1 DCUN1D1 COL4A5 CHKA CORO2A S100A10 TNIP1 CPM MAP3K12 HSD17B12 SCAND1 LGALS3 MRC2 BRD2 PLOD2 RRM2B KIAA1217 TMEM43 ANXA2 FAM135B C5orf47 PAIP2 ADRB2 EFNA1 CD9 IFNGR2 MELTF NEMP2 TRIM32 FGF23 C22orf23 TSC22D1 AEN IGFL2 RHOBTB2 ANKRD28 CD46 SRSF3 EFNB1 DTL ZMAT3 TNFRSF10C SESN2 GTPBP2 TRA2B IL22RA2 RRAS2 PLD1 GRK2 SLC8A3 MOV10 CXCL1 C1orf74 HSPA4 PODXL TNS4 WDR45B DLX4 ZC3HAV1L MAP1LC3B PKN2 SLC19A2 RASA2 CD44 UBAP2 DHRS3 TOR1AIP2 IL7 SCGB3A1 SRSF8 KRABD2 IFT38 THRA NUAK2 PANK4 TMEM54 SYNPO MYO1B DIPK2B CDC42BPG JUN

Column: supp_gkv176_nar-02623-x-2014-File004.xlsx-H3-T45_PolII-S2_Merge-Nearest_Ensembl
Caption: SUPPLEMENTARY DATA
Genes (298): IGFL3 TNIP1 FGF18 ERMP1 DNAJB6 SUGCT PNRC1 RHOBTB2 AKR1B1 YBX3 MAP1LC3B TP53INP1 C17orf107 RCC2 RRAS2 MDM2 NFKBIZ LGALS3 MAPK12 ASCC3 S100A3 MRC2 PSMD7 FGF23 IFNGR2 IL22RA2 TGFBI DUSP10 DUSP5 CLK1 TAGLN2 TRAF4 BNIP3L ANXA2 NT5C ITM2C SLC38A2 PODXL TTC39C GM2A EID3 PLEKHG6 PTCHD4 PPP1R12B ELF2 RGL2 ZNF692 SESN1 PLK2 HNRNPA2B1 ID3 HSPB1 RHEB CCDC200 FLOT1 DSC3 TRIB1 PLAU TNFSF9 NR1H3 ZFAND5 HDAC7 SELPLG PTCH2 MRPS24 CSF3 PLXNA2 IGFL2 RFX3 TOP1 PLD6 BIRC3 NUCKS1 CSTA CASP10 PPP1R15A ACAT2 SLC35B2 TNS4 TGIF2LX PIK3IP1 FUS MAPK8IP3 DST CDC42EP3 SP3 SMAD3 XDH DHX9 MSH4 TNFSF14 TGFBR2 NQO1 ZFP36L1 IL13 E2F7 CDKN1A SBF1 MDM4 ANXA1 S100A2 RRM2B PRDX6 JUN EDEM1 MAP3K12 ZNF337 TUBB6 PERP TMEM54 ZMAT3 DDX3X LIF MIER1 CD46 NCAPG2 AP1S3 SLC45A3 LITAF CD44 SDCBP PHLDA3 ICAM4 ZFX TMEM43 C3 DYNLT4 COX4I2 TP53BP2 SLC8A3 HK3 MOV10 TMEM230 FRMD6 ETV5 TRIOBP GSN BTG2 HNRNPH1 CRIM1 JAG1 ITGB1BP1 PSMG1 KLF10 STK24 KLHL21 PDE4D LIPG APH1B NNMT SDC4 TULP1 BRD2 CHKA HNRNPAB EGFR KYNU EZH2 GRK2 MATN4 DYRK3 ASPH TRIM32 IRF1 DHRS12 CORO2A TFAP2E PAIP2 SLC12A2 BTG3 SGMS2 DIDO1 STK17A NINJ1 SAT1 ERRFI1 MTNR1A SULF2 GNAI1 PIK3R1 TAF9B ARHGAP15 RASA2 TNFRSF10D DHRS3 CTNNB1 PLCG1 KLF5 PPIB IL1B RBM34 SCD5 FEZ2 UBAP2 WEE1 BDKRB1 ASB1 C3orf38 MAPK6 C22orf23 MEMO1 CXXC5 SRA1 BCL2L10 KRABD2 PTP4A1 KCNMA1 KLF6 PLD1 ZC3HAV1L RPL31 ZC3H12C POLR2L NR3C1 NOCT TKT C1orf74 USP50 INKA2 CAV1 POLG2 ANAPC7 GADD45A AFAP1L1 FHL2 ADRB2 ZSWIM7 PDLIM5 SCLY HIVEP2 SMYD2 CFLAR DNAJA1 GPR3 UBC NFS1 DIP2B TNFAIP2 YWHAZ MTFR2 CAPN2 USP34 MANBA STYK1 SLFNL1 SLC27A3 CPM KCNQ4 CSF1 FBXO32 GPX3 AREG MMACHC DNASE1L3 KIAA1217 ACBD6 YWHAE KRT7 AGO2 ITM2B SYNPO DTL GPR25 NEDD4 FBXW11 SESN2 GTPBP2 ATF3 TOR1AIP2 IRF6 SLC50A1 SMIM32 NUDT6 SIAH1 LBR NCKIPSD CAMK1G SMIM24 RPS11 AVPI1 RPE65 TXN KRT17 HSD17B12 MFSD6 PLOD2 F3 S100A10 MELTF RND3 P2RY14 ACTB CD34 ARHGAP5 TTPAL C5orf47 FZD9 LRRTM2

Column: supp_gkv176_nar-02623-x-2014-File004.xlsx-H3-T45_PolII-S2_Merge-Gene_Name
Caption: SUPPLEMENTARY DATA
Genes (336): CFLAR BNIP3L SMAD3 CORO2A PIK3IP1 UBAP2 NINJ1 ERMP1 TRIB1 HSPB1 SLFNL1 PPP1R12B NCAPG2 KRT17 WEE1 DUSP16 EXT1 CD82 SLC38A2 F3 SMYD2 TNFAIP2 MOV10 DYNLT4 BCL2L10 DST SYNPO EIF3H TTPAL DNAJB6 PNRC1 CSF1 EHD3 GPX3 C22orf23 MSH4 ELF2 GADD45A CHKA CXXC5 SUGCT COX4I2 JAG1 MAPK8IP3 RGL2 BRD2 PPP1R15A IRF1 S100A3 TXN S100A10 ACAT2 PSMG1 BTG1 PDLIM5 IGFL2 CSTA PHLDA3 RRM2B ITM2B SDC4 GM2A TOR1AIP2 FHL2 POLG2 IFNGR2 RFX3 ZNF692 SAT1 GTPBP2 CTNNB1 TP53INP1 LEAP2 DUSP10 PTCHD4 ZFAND5 RPL31 TFAP2E DTL TP53BP2 FGF18 EIF2S3 E2F7 PLD6 YBX3 NABP1 TULP1 ITGB1BP1 ACER2 NCOA4 ISG20 TNIP1 DHX9 USP34 DCUN1D1 POLR2L KYNU TMEM43 SULF2 UBC SP3 STK24 PLOD2 PODXL C1orf74 SMIM24 NEMP2 CD34 IRF6 APH1B RRAS2 TRAF4 NFS1 HNRNPH1 AVPI1 C6orf62 FRMD6 CCNL1 SRSF8 PIK3R1 DNAJA1 ELK3 SLC12A2 NUDT6 SLC35B2 TNFAIP8 MDM4 ANXA8L1 TAF9B TNFRSF10D CDC42EP3 MIER1 MMACHC ETV5 AREG BDKRB1 TGIF2LX AP1S3 PRDX6 S100A2 ASCC3 C17orf107 YWHAZ AKR1B1 ZC3H12C PTP4A1 PLEKHG6 PLD1 SESN2 MAP3K12 NUCKS1 ERRFI1 TAGLN2 TRIM32 KLF6 INKA2 NNMT CPM MATN4 NCKIPSD GSN HK3 MELTF LURAP1L ANXA1 TGFBR2 MRC2 ICAM4 ASB1 NFKBIZ EDEM1 HDAC7 ATF3 ADRB2 B2M MARCKS XDH TNFSF14 PLK2 LGALS3 FEZ2 KRABD2 FZD9 CKAP2L FGF23 TSLIG2 ANXA8 BTG3 KCNMA1 FBXO32 NT5C MANBA DIDO1 BIRC3 MTFR2 CAV1 NOCT GPR3 TNFSF9 JUN SCAND1 PLXNA2 SLC27A3 IL1B SELPLG KCNQ4 SCD5 GPR25 C3 PLCG1 LIPG STYK1 SOD2 LIF DHRS12 HNRNPAB DIP2B C3orf38 CAMK1G LCOR SIAH1 ANXA2 RHEB TUBB6 DHRS3 HSD17B12 LITAF TOP1 KRT7 GNAI1 ZSWIM7 AGO2 MTNR1A CRIM1 TOR3A DYRK3 TRA2B CD44 SRSF3 SNRPE ZFP36L1 GRK2 NR1H3 PAIP2 ZC3HAV1L SDCBP HNRNPA2B1 KLHL21 MAPK12 NEDD4 EGFR HSPA4 PABPN1 PLAU TRIOBP RASA2 CSF3 CASP10 MDM2 RBM34 PTCH2 ANKRD45 DUSP5 RHOBTB2 AFAP1L1 KLF10 SRA1 ZNF337 SLC8A3 TMEM54 ASPH BTG2 EID3 MRPS24 MFSD6 STK17A PPIB SLC45A3 YWHAE RND3 TTC39C ID3 CDKN1A TMEM230 TSC22D1 TKT C11orf91 RAB44 MEMO1 ANAPC7 IL22RA2 KIAA1217 PDE4D SBF1 NR3C1 IL1A HIVEP2 ZFX CLK1 FUS ACTB IL13 USP50 IGFL3 TNS4 ARHGAP15 ARHGAP5 MAP1LC3B CAPN2 SLC50A1 PERP CCDC200 NQO1 FBXW11 LBR RPS11 C5orf47 FLOT1 RCC2 MAPK6 RPE65 ITM2C SESN1 DSC3 TGFBI DDX3X PSMD7 KLF5 SCLY SGMS2 LRRTM2 DNASE1L3 ZMAT3 CD46 P2RY14 EZH2
